Source: Rummagene, which extracts columns of genes from supplementary tables. Genes are given as human symbols even where the study used another organism, and not in the table's order.

Genes (11): ANGPTL3, ANGPTL4, ANGPTL6, DPP4, FGF21, FNDC4, FST, GPNMB, LECT2, RBP4, TSKU
Column: main.nxml--Hepatokine
Caption: review, we summarize well-established mechanisms of hepatokines mediating liver-adipose tissue crosstalk (Fig. 2 and **Table 1**)  Functions of hepatokines on adipose tissue and clinical applicationFGF21BAT: energy expenditure and fat utilization↑, thermogenic genes (e g., UCP1) ↑ANGPTL3ANGPTL4ANGPTL6FetAAdropinFSTActivin EBAT: energy expenditure↑TSKBAT: energy expenditure↓GPNMBManfFNDC4ORMLECT2RBP4DPP4BAT: PPAR-α, PGC-1, and UCP1↓

Paper: PMC10308077
